Paper: PMC10074657
Source: Rummagene, which extracts columns of genes from supplementary tables. Genes are given as human symbols even where the study used another organism, and not in the table's order.

Column: 10020_2023_Article_648.nxml--Gene_symbol
Caption: Hub genes were determined by the PPI analysis, and **1**  Seventeen differentially expressed protein kinases in pancreatic cancerBMPR2BUB1CDK1EPHA3EPHA4EPHB2INSRMETNEK6PAK1PAK3PRKCIRIPK2NEK2LYNFGFR1NEK9
Genes (17): INSR, NEK2, RIPK2, FGFR1, BMPR2, CDK1, BUB1, EPHB2, EPHA3, MET, LYN, PAK3, PAK1, NEK6, EPHA4, NEK9, PRKCI
